Paper: PMC10704507
Source: Rummagene, which extracts columns of genes from supplementary tables. Genes are given as human symbols even where the study used another organism, and not in the table's order.

Column: Table1.DOCX-0-Gene_name
Caption: Click here for additional data file
Genes (48): ALPK3 ASXL3 ATL1 C1orf21 CANX CCER2 CD82 CDHR4 CLCN5 CLINT1 COL22A1 CPNE7 CPXM1 DIRAS2 FAHD2B FOCAD GNB3 GOLGA6L2 GPER1 HSD17B4 IGFBP2 IPO11 KDELR3 KRT15 LPCAT3 MCFD2 MCUB MMP19 NACAD NECTIN3 NET1 NLN OSBPL11 PAQR6 PCDHA4 PCDHGC3 PDGFRL PGK1 PLXNA4 SALL4 SEC23B SERPINE1 SLC6A17 SPATA18 TAL2 TNFSF18 WT1 ZBTB7C
